Gene lists read by software from the paper's tables and supplementary files (Rummagene). Names were converted to human gene symbols, whatever the organism studied; row order is not kept.

Genes (2310): RAP1GDS1 AP2A1 GSTZ1 KIF1A HGS EIF4A3 MRPL37 MSI2 RCOR3 S100B SEC23A CAPZA1 QDPR CNN3 ADSL DHX15 TBCA PYGL GRB2 IQSEC3 PCYOX1 SMARCA2 GALE ABHD6 GGT7 CCS ACO1 DDX1 RPL23A THYN1 NAPRT GSK3B PIP4K2C SRGAP3 CADM1 CHID1 DNAJC17 SCAMP3 PDXK H1-2 IDE LYPLA2 ABLIM1 GLO1 ECHS1 DNAJA1 GBE1 CNPY3 NDUFA6 NIF3L1 EEA1 ZNF326 SCFD1 PTPA ARHGDIA RHOC PRKAG1 STK39 C1QBP AAK1 PRKCE RMDN3 RANBP1 PREPL BUB3 YBX3 SDHB DLG2 PGLS SNRPA G6PC2 SF3A3 KARS1 NECAB1 NCLN PPIH EMC10 TMPPE SRCIN1 SWAP70 IRGQ RPE65 RPS17 CTNND2 PLCD4 GNB5 RPS11 HPRT1 RBM10 RAB14 SLC6A11 SCGN HYI BROX PAK2 HNRNPLL ARHGAP1 KLC4 ARF4 IMPDH2 HEBP1 METTL16 TECR AHCYL2 GNAS ADA SMC1A COPS7A DNAJC7 UQCRC2 CYRIB RAD21 ZNF207 PON2 ARMC6 EZR TKT SLC16A3 NFYB AP3M2 SEC16A PDC CD9 SEC61A1 RAB11B DPP3 KDELR1 ADPRS EMC8 MSN YWHAZ PIGS HSPD1 PSMD2 MRI1 HMBS MYH10 CRELD1 PSPH TULP1 TCEA1 TLN1 DYNLL2 IMPG1 PCMT1 MYG1 IDH3G SLC25A23 OGA CAND1 MSI1 OGDH FXR2 SCOC SRSF5 RPL35A PNP AP2S1 TIA1 SNRPB2 GNB3 FABP3 PTGES3 NMRAL1 PAQR4 EFTUD2 PPM1E BSG SNRPD1 ARF1 POLR2I LYPLA1 TNPO2 PMPCA GSTM1 OXR1 CLU PPM1A CCDC12 RPL32 UCMA GCDH FBF1 NDUFB7 UQCRFS1 CETN3 ECI1 EPRS1 SEH1L TJP2 RPS19 TUBB4A MDGA2 TMEM97 XRCC6 CSNK2A2 NRXN1 PRPSAP2 NXF1 HINT3 PPP2R5E ME1 DCTN3 RRAS GNAQ YKT6 ALAD ZC3H4 TFAM FAM162A RIMOC1 LAGE3 MSH2 ATP2A2 NDUFS5 NUDT16 PRKCSH NPTN PDE1C PHPT1 VARS1 SNX6 KPNA3 SARM1 PSMC4 IDH3B RGS20 TAGLN2 HSP90AB1 DNAJB4 HMGB3 PDLIM5 RUFY3 TMED2 NHP2 UBLCP1 FARSB RAB5A LAMTOR2 PRPF40A CAMK2B HNRNPA3 SELENBP1 SNRPA1 PDE1B GMFB SYN2 UFC1 SF3B1 ATP6V1C1 ANXA6 CRABP1 SGTA C11orf68 PCBP4 SEC24B LAMTOR1 EIF2B1 GSTA4 SUB1 H2AX PHF5A ATP6V1H GOT2 CD47 RPL30 WDR77 PSMB1 ERP44 HK2 PRMT5 PACSIN1 DRAP1 PPP6R3 STAT1 CHERP TMEM201 OXSR1 YIPF2 LSM8 ITGA2 CBX5 EIF2S1 VPS28 GAP43 NXN USP4 BAG5 COX6C CLTC CISD2 H1-5 IPO9 BORCS6 WDR7 ICMT IMPG2 IGLON5 RARS1 PRDX5 BCLAF1 TSC22D1 PICALM RAB2A SF3B3 DNAJC11 VBP1 RGR IARS2 ADCK1 CDKN1B NAXD NTM HNRNPDL MAP7 ATP1B2 ACLY NOVA2 DOLPP1 ACTR3 ERAP1 NDUFB6 SUPT6H UBE2D4 ATP2B1 CPT1A PSMD5 MTHFD1 SCLY SHANK2 NELFA CSNK1A1 FBXO44 MAT2B FERMT2 DCTN2 SNU13 SH3BGRL3 SART1 DARS1 GALM DBN1 BLMH RPL7 SCP2 MANF TMEM254 CNTNAP1 TXN2 TBCC NDUFB10 RPL7A MYBBP1A NCKAP1 TFRC METAP1 RBBP4 AKR1B1 GRAMD1B PREP HMOX2 HACD2 SNRPD3 TUBG2 NDUFB9 NCALD LRRC41 CDC42EP4 TRIM2 RS1 ECH1 ACTL6B RAB1B KCMF1 RBP1 DSTN DDX39B SLC1A5 FKBP2 MAPRE2 PDCD6 CTNNB1 DYNC1LI1 NUCB1 TPT1 NT5E RBMX KHDRBS3 RDH8 ADCY2 PHYHD1 UBXN4 TMTC3 CAPZB EI24 RPS15A FSCN1 ADD1 PSMD8 GOLPH3 PSMA2 PLPP2 PDE6A LRRC57 RHEB RBM4 SFXN1 APP COPS7B LSM3 PGAM5 USP39 RPS12 CSRP2 FAM50A ELAVL1 ESD EIF3K MAPK3 CTSB CPLX3 PDK3 MECP2 TTYH1 HSDL2 PLP1 RHOD PROM1 ERGIC1 PPP2R2A TAF7 PADI2 STK24 MAPK1 RAB21 SON AIMP1 CYSTM1 GDPD1 PSMD11 TSLIG1 SAFB2 BTF3 ILF3 CDC37 MAPK8IP3 RPL22 CKAP4 AUH BRD4 SEPTIN3 SNCB LAMB2 AVEN PPIL1 CHCHD3 PRRC2C LPGAT1 MYH11 MRGBP SMYD5 TPPP HSPA9 ATP5PF PGRMC1 OSBPL1A NUP88 CLIC1 RPAP1 GNGT2 HIBCH ARFGAP2 NEGR1 SLC1A4 CASK STARD7 CRX VPS26B CDC42 RABEP2 U2AF2 CPT2 SLC25A5 SLC7A8 EMC2 PEA15 UBE2I CZIB COMMD5 PFDN4 DDI2 PURB SMNDC1 GCLC AKR1E2 CCAR2 AKAP9 NIPSNAP2 CCT3 NDUFS1 USP5 TM9SF2 USP10 RAD23A FAIM SCAMP4 PRDX2 TPM3 EIF1B LGALS1 SSR1 PSMB6 SYNPR PPP1CA KDM3B NCEH1 ELOB EDC4 TXNDC12 MTCH2 RPL14 TMCC2 KPNA4 PPP3CB TBCD GTF2A1 MAP2 XRN2 VDAC2 PDCD5 C1QL2 AMER2 CCDC6 PTDSS1 ERMP1 RHPN2 UNC119 TIMM10 PSMD6 PNPO NUTF2 MAP3K5 RPL12 ATP6V0A1 ESRRB TALDO1 ATP2B3 PSMC1 DPM1 NBEA PDCD6IP RANBP6 CYB5A ACSL6 MAP2K1 RPS5 EMD CLTA MBD3L1 NEFM IVD RPRD1B PCSK1N DCLK1 CPNE6 MBOAT7 TBCE NAPA OSGEP RPS9 CSTB SRPRA UBE3A FKBP3 SLC2A1 ATXN2 SNAP91 EIF4E HADHB HNRNPH2 MSH3 ATP5PB GTF2I PHB1 CGGBP1 NUP93 PTPN11 FRYL GPM6B UGGT1 CUL1 ECPAS CLASP1 GNG2 RBM8A GLMN EIF4G3 TOM1 RPS13 RRM1 MYO6 YWHAB C2CD2 TMX3 PEX5L SNAP29 UGP2 NHERF1 USP19 LETM1 ENDOD1 SYNE1 CSTF2 EIF4A2 LMAN2 MBD1 FKBP8 HPCAL4 PEF1 TPR PCCA DLG4 COPS5 PSMA5 NEDD8 RUSF1 GOLT1B FNTA TPP1 SEC13 XPO5 GPS1 STX3 BDH1 HYOU1 GABARAPL2 BSN ALDH9A1 CALB1 DNPEP PSMD7 EEF1G DENR YWHAE SMARCD1 DDAH2 UBE2Z SORBS2 VDAC3 PAFAH1B3 C1orf50 AKT1S1 CADM4 SLC25A35 NPLOC4 NCDN VWA5A MAP4 EPB41L1 GCSH CNP COX7A2 SRSF7 CAMK2G PAG1 STXBP1 PSMF1 POLR2A MACROH2A1 GPRIN1 DMTN DCPH1 AP2M1 SNRPF SF3A1 TMOD3 PSMB5 NEFL GOT1 FHL1 COQ8B CEND1 LMNB2 TIMM50 CUTC BIN1 SYAP1 ERI3 ADD3 PACSIN3 NDUFA3 PTPRD BCL7A EIF3A PRKD1 MEF2D UBA5 PFKL APEH NDUFA8 DNM1 KIF5B SNW1 RBBP9 PRKCA KLC1 MCTS1 HNRNPF NRCAM RAB24 DPYSL5 EPN2 COPS3 HTT RFC2 SF3B6 DDAH1 MINPP1 RAB35 DMXL2 MTX1 CARS1 SNRNP70 RAB6C PLPBP RAP1GAP SEPHS1 INPP5K BZW1 GORASP2 HMGB2 PTGES2 SLC32A1 SFPQ LSM2 ALDH5A1 C5orf24 FAM151B GYG1 ACTG1 GTPBP1 SEC31A RALGPS2 SF3B4 DYNC1LI2 PPP4R3A RD3 YBX1 ANKMY1 TPM4 HSPB1 LIN7C ETFA PODXL CAB39 RGS9BP DOLK CPSF1 SNX2 CYFIP1 WBP2 CDC42BPB CSRP1 DNM1L TRAPPC12 MED19 SERBP1 CIAPIN1 AGPAT3 GTF3C1 GUCA1B DCPS ACTR2 CSDC2 SH3GL1 MXRA7 CLSTN1 NUP155 RAB10 HNRNPA0 MED20 ATP2C1 PSME3 CBX8 CFAP36 RRAGC ZNF385A LCMT1 VAPA SDF2 ATP6AP2 TTC8 RPL17 ARPC3 FAHD1 RALA RHOT1 CRMP1 STX12 NUDT3 NUP205 NUP107 ADO SYN1 PURA ERO1A FBL CDS1 GSTM3 LZIC THOP1 HACD3 ACADSB NDUFS2 POLR2B COX5B RTCB MPC1 RPL15 ACTN4 ARPC4 AFDN GUCY1A2 HPCA CLPTM1 RAB1A YLPM1 AQP5 HK1 CSTF1 RALB GLYR1 GDAP1 RAVER1 SLC9A6 SNRNP200 CORO2B MRPL12 BANF1 PFN2 ARF3 FBXO38 NAP1L1 DNAJC16 HNRNPH3 NUP54 CTPS1 SLC1A2 PRKAR2B ARCN1 TFG SSR4 ARL1 RABGGTB BOLA1 PSMB4 NDUFA13 APLP2 SNF8 PGP SUCLA2 ENO3 CCDC47 NEO1 RPS8 REEP2 PSME1 ENO2 SUPT5H PHC2 FCSK VPS37A BLVRA MRPS22 APRT SFXN3 CRKL EML2 RPL8 ARF5 COPS6 LEPROTL1 AP3D1 PAIP1 APOE SCCPDH MAPRE3 PMPCB DCXR FN3K GPR37 LMAN1 DEK ACAT1 RBM22 LANCL1 GLS ARSA RBM25 KPNB1 ARL6IP5 NUDT16L1 SIN3A ITSN1 STUB1 KBTBD11 SART3 PUDP INA TOLLIP SCAI LSM5 DIABLO FLOT2 BBS2 COPS8 RABGGTA STRN MYL12B KYAT3 TNPO1 LZTFL1 MTDH RPL4 DYNLRB1 PPP4C SH3GLB2 QRICH1 FGF1 TMEM263 ABHD12 AKR7A2 HSPE1 MAP1S BKGD CAP1 ATP6V1A EEF1B2 PDCL3 KRAS AQP1 ACO2 PDIA6 CYGB CWC15 RPH3A PKM GFER SH3GLB1 COTL1 NT5DC2 ABI1 PITPNB RCN1 SCAF4 CFL2 SPHKAP HSPBP1 SF3A2 NARS2 TOMM20 EPN1 UBE4A MAPK14 AP3B2 PPIA SEC22B SLC16A1 RPS28 GCA SPTB MYH14 GSTM2 UFD1 SDHA PEX19 PHAX PPP2CA PSMA3 GLA H1-0 TCOF1 SLC6A13 NAPG ECHDC3 LRATD2 LONP1 GLG1 NCBP1 CHCHD6 DLG1 PPM1F ACOT13 EIF6 LYPLAL1 KPNA1 PEPD XAB2 NUP133 ACADVL TMEM9 CTNND1 IMPA1 SPAG9 RNH1 RFK LPCAT1 AADAT SPR NDUFV2 PI4KA ARMC8 ATIC CHORDC1 PSMA8 PFDN2 VAX2 RBM17 PGM1 MECR TUFM STT3A CTSA COPG1 AP2B1 CPEB2 ARPC2 ATP5F1D MYEF2 TSLIG3B RPL31 TAGLN3 NT5C GNG7 GNG13 ISYNA1 OPA3 PITPNM1 VAC14 HIKESHI VAT1 PPM1B PABPN1 MCCC1 PRDX3 ATG7 BRD1 UQCC1 YIF1B UNC45A LMNB1 NCAM1 PPP1R12A EIF4G1 PIN1 NUP62 MAP1B PFN1 HARS1 AARS1 CFDP1 CYB5R3 SV2B REEP6 PTPN23 SNCA GFPT2 SCRN2 PGRMC2 H3C3 SLC25A3 PTER CYBC1 PDE8A TM9SF3 SNX12 CPE RPL27 NDUFA5 EIF3L CNGB1 ZMPSTE24 NDUFA10 H1-10 H2AZ1 PSMA4 CARHSP1 METAP2 STMN1 NARS1 WDR37 PRRC2A RTCA SMARCC1 COQ9 ANP32B TRAPPC3 GUCY1A1 DYNLT1 TOMM40 UBXN1 NDRG3 AKAP12 TERF2 SYT1 CHMP6 CKAP5 CLIP1 KHDRBS1 EIF4EBP2 LNPEP AK1 HINT2 RUVBL2 SLC37A4 PFDN5 NAA10 PSMC2 ADD2 HM13 BCAT2 DGAT1 PFAS DNAJA2 VPS35 NDUFS8 CAB39L HNRNPAB TIMM44 CDK5RAP3 MLEC HDLBP NRIP3 PHOSPHO1 DHX8 ME2 URM1 GNA11 CORO1C HYCC2 MT-CO2 SLTM AHSA1 ARL2BP LSS XRCC5 NFASC PPP1CC GLRX5 RTN3 CASZ1 RPL3 RGS9 RPS21 STX1A ABCE1 RAB6B ARIH1 LSM1 TRAPPC1 HSPA8 TOP2B RABGEF1 MINDY1 STAU2 CKB SAE1 NUDCD1 RO60 NIPSNAP1 PIR UCHL1 MYH9 ZBTB7A SEC23B EEF1A2 NANS AGO2 GRM6 PRPF8 SRSF9 WASF1 PC CRK ACTN1 UTRN RIC8A RCN2 SIRT2 COIL BZW2 PPWD1 YWHAG SPART PSMD13 IARS1 CLCC1 PRKAR1A TRIR DDX5 BRSK2 UBE2K FAF2 SMU1 CALML3 NELFB DPY30 JPT1 SUMO2 RAB28 ARL8B HSP90AA1 CHMP4B ANXA5 RPTOR TMEM11 CTNNA2 MEIS1 VPS25 LRPPRC DPF3 NDUFA12 SRPK2 KIAA0513 PAICS USP14 DIP2B SDSL KIFAP3 FAM120A PRKAR2A BBS7 SYNCRIP SLC7A14 PDCD10 GAD2 MAT2A NCAM2 SF3B2 GUCY2D EIF4H PSMD1 CDS2 AP1M1 ABAT EIF3B HSD17B10 PPP2R2D TCERG1 SHMT1 ATP5MK USP15 EIF2B5 ADK SNAP25 TMX4 PRNP UBA1 SUPT16H MPP2 CTNNA1 UFL1 SRP54 BCAP31 FASN NFU1 ACIN1 PLEC ELOC YARS1 TOMM70 HDHD2 PSMB3 GDI2 RAB9A EIF3M RALY ANP32E RSRC2 PPM1G RRM2B APIP UROD MDH1 WDR13 ACBD3 ATP6V0C CFAP418 SLC6A1 MCFD2 MLST8 ARPP19 SGIP1 RAX TARS1 BCL2L13 FMR1 SMARCE1 FXR1 EFHD2 SLC27A1 GPR107 STRAP MADD WDR48 NOLC1 AGL EDF1 NDUFV3 CCDC127 CUL3 MPRIP TRNT1 TUBB2B AQP11 LMAN2L SNX27 DNAJB2 AGO1 CLPP IAH1 TERF2IP SLC7A5 YWHAQ NCCRP1 DNMT3A SLC20A1 AK4 EHBP1 HDAC2 EPS8 KMT5C SF3B5 IGSF8 CDIPT NUDCD2 UBQLN4 KHSRP PPP2R1A NAP1L4 GABRB3 GLRX H1-4 MAP2K4 EIF3G NME1 JAGN1 GATAD2B ARPC5 RCVRN PPM1H VPS45 TOR1A EIF2B2 GPHN RRAS2 TLN2 PITHD1 TRAP1 NUDT5 SEPTIN4 ISCA2 CPPED1 APOO TRIM3 RCC2 PTBP2 CSNK2B PSMD12 HTATSF1 C11orf58 DDX3X TMOD2 ATRX IQGAP1 ARRB1 ZC3HC1 DCTN4 DNM3 ACSS2 FHIP2A RPL11 CADM2 PPP1R1A ADSS1 FECH CAMK2D CDK5 UBE2O MTA2 MLLT11 CANX SH3GL2 SNRNP40 RAB7A SEC24A M6PR DPYSL4 MYL6 CLASP2 CPLX2 ROGDI GSS SH3BP1 NUDT12 COPB1 LAMP1 NUDCD3 ASNS CASKIN1 BPGM PCYOX1L SLC4A1AP HADHA RNPS1 BTF3L4 SRSF6 ALDH3A2 ASH2L WDR82 WRNIP1 MAP1LC3A HNRNPU AGK SETD7 NDUFB5 RDH12 PDXDC1 MOGS RRBP1 PCP2 GTF2B CAMK2A CROCC ASRGL1 OAT COX5A OTX2 RPL38 ELAVL3 CHP1 UPF1 MAOA PGPEP1 FIS1 KIF21A EIF3E PML HSPA12A VEZF1 TMED1 NENF TTLL12 EIF3J MAGOH RDX GLUL HSP90B1 SAFB CPLX1 GALK1 PRPSAP1 GNPDA1 DDX17 SRRM2 HSDL1 RNMT MBD3 MTOR KTN1 PSME2 NDUFS3 PRXL2B TMEM35A PRPF19 SURF1 ACTC1 TMED4 EPB41L3 COPS4 RPN1 ATXN10 PNPLA6 CAPRIN1 KIFBP ANK2 PIP4K2B NAT10 ZPR1 CP MYO18A PREB ABCD3 HOOK3 HMGA1 SRSF4 GTF3C4 ARF6 TKFC TOMM22 NFYC UBL4A CPSF7 DBI CALCOCO1 CEP170 NRXN3 SNX5 GNAZ SND1 COPS2 SKIC8 KDM1A TJP1 RBKS HSPH1 PPT1 SLC25A12 PPP2R5A APEX1 SMS NUDT21 HDAC1 ACSF3 TIPRL DNAJC8 PIP5K1C MICOS13 NIT2 BCAT1 ZMYND8 AKT3 RPS3A PSMD14 LIN7A TPM1 PPP6C LIMA1 TPD52L1 TUBA4A TPD52 RUSC1 SCAMP1 XPC ATAD1 CPLX4 LAMP5 CSAD DDX42 SMC3 HERC4 GET4 ACAT2 NPEPL1 BAG6 IPO7 EPB41L2 OSBPL2 COPS9 CRYM CNPY4 RHOA PPID LHPP TMX1 CACYBP NMNAT1 CNTN1 NPEPPS RPRD1A TPRG1L THEM6 YES1 HCFC1 IPO5 NSFL1C NDEL1 PCBP3 PCBD1 SLC4A7 ACTR1A CHCHD2 EEF1D ERH PCNP IGF2BP2 SRC CSTF3 PRPF4 BAG3 TARDBP SERPINH1 CIRBP ATP5F1A PELO RAB3C TUBB4B AIMP2 PPA2 CTBP1 UBXN7 CACNA2D2 PDE6C VTI1A TMPO OSBP P4HB CAPZA2 SIRT5 PHF11 FN3KRP CALR ATG3 COMT NAPB RANGAP1 DDOST ATP5F1C MACROH2A2 L1CAM HTRA2 RAE1 USP7 NUDC AP1B1 TF PPP2R5D DPP6 ANKRD33B PHB2 RPS7 UBA2 PGK1 SRSF1 STAU1 SOD1 TUBB EWSR1 FNTB ADH5 AK2 PGD IQSEC1 ITGB1 DDX46 XPO7 NDRG1 ANXA2 TSLIG3A NEFH AKR1A1 PYCR3 TH STRBP NUCB2 CHMP5 CTBP2 SMUG1 HECTD1 CACNA2D1 CA2 SCARB2 SLC17A7 CELF2 LMNA PTGES3L-AARSD1 GRPEL1 ALDH18A1 RAB18 RACK1 TOP1 CHMP7 TSG101 CDC5L RDH11 ACSL3 DECR1 BCAS2 PGM3 HDAC6 PNKD KCNB1 XRCC4 VCP RP1L1 EFR3A SLC27A2 MPI UCHL5 PPP3CA GFUS PRDX1 CCT7 MACF1 ADNP SAAL1 WDR17 NHLRC2 PLD3 SV2A LANCL2 SEPTIN5 RTN4 PPP1CB RBM14 OTUD7B HSPA4 GRK1 ATP6V1E1 SGPL1 HBS1L GUK1 MAP1A WDR5 SPARC EHD3 DNPH1 SUGP2 UBQLN2 ALDOA CAPNS1 GPM6A ZRANB2 EIF2B3 GRK7 PPIB CCDC28B MYO5A TUBB3 ACTL6A PACSIN2 ACP1 NRDC CAPN2 MVK NDRG2 PRKACA MT-CO1 BLVRB SLC3A2 AK3 FAM169A PRDX4 GTF3C5 MTREX CA8 ACTR10 ANKMY2 USO1 ANK1 DGKE IDH1 IDI1 THEM4 HUWE1 GPATCH8 HSD17B12 RUNDC3A PPP1R8 ACY1 SF1 CCAR1 PIN4 SPAG7 WDFY1 RPL23 ABCF1 IWS1 HSBP1 CA13 ATP5PD ABHD14B DDRGK1 CELF5 C2CD2L GTF3C3 BBS9 TMEM167A CPSF2 MGST3 GCN1 AGPAT1 RPL13 H3-4 CUTA PSMC3 ATP6V1F ATXN2L PPP1R9B H1-1 CPOX HAT1 PMM2 PUF60 EIF2B4 GUCY1B1 CCT2 PRDX6 NUCLEOLIN ALDOC AHCY NDUFV1 HDGF ALDH7A1 APPL1 DKK3 DPYSL3 CD44 THRAP3 UQCR10 UBQLN1 PIGO CCDC148 COPE FYN NASP PDE6B HPCAL1 DCTN1 SRSF11 GBF1 GGA1 TNR SRSF10 DNAJB11 CLTB NUMA1 NR2E3 ISOC1 CUL4A GANAB PYGB GPI AIP DTD1 SNX1 SNRPC ABCA4 G6PD ATP6V1B2 NAA15 ERP29 DDX39A OCIAD1 ABHD10 SUCLG1 LSM7 NDUFS6 COG5 SPTAN1 FABP5 PFKM CAMKV IMPDH1 PABPC4 EIF5B DRG1 LAMP2 DAZAP1 PCNA PSMC5 YTHDC1 COX6A1 PBDC1 RETREG3 CCT6A SREK1 REEP5 COL18A1 ACAD8 OTUB1 SLC1A3 RNF2 SCRIB RELCH SMARCD2 THOC1 ISOC2 LSAMP TMED8 GMPPB HADH PDIA3 MARCKSL1 SCRN3 SORT1 PRPH2 PANK4 WDR91 TIMM9 SRSF3 EMC1 ARFIP2 RER1 RPL10A NECTIN1 GNG4 PHGDH NAE1 SYNE2 RANBP3 AKAP8 GAR1 LNPK CDH2 RFC5 PLRG1 PRPF6 VPS36 PRUNE1 MAPT AHCYL1 PSMA7 HDDC2 CCT5 PPA1 CUL4B CCT4 SLC4A10 AIFM1 OPA1 CAVIN1 RBBP5 RAP1A DLAT SYP PSMB7 ETFB TSFM PCCB ST13 PRPF3 LGALSL PCBP1 ATP6V0D1 ARL6 HSPA5 CNGA1 FUBP1 DBNL DFFA RPS10 LRRC59 RBM4B STIP1 RPA2 PDE12 UBE2M FKBP4 STAT3 ZNF638 RAB3GAP2 GPT2 PFKP NUDT2 SNCG RTN1 RIDA TMEM33 RANBP2 COX7A2L SLC25A22 SEPTIN6 IGSF21 ARL6IP1 LDHB SRI CCT8 EIF4A1 FSCN2 NT5C3A ACOT7 STAM SCPEP1 EIF3D RPS18 PGM2 NDUFB11 SMARCA5 SCAMP5 APMAP MGLL SACM1L TRAPPC4 PARK7 GNGT1 COX4I1 TUB NUP50 RNF20 PHYHIPL PRAF2 CHL1 HEPACAM NDUFB3 KIF7 CADPS MAB21L1 CHTOP KDSR AP2A2 UBE2V2 SOD2 ARL3 TBCB IDH2 INTS3 TMED7 EEF2 PFDN6 ACTR1B TAF15 CNOT1 UBR4 CNN2 DPM3 ROM1 NNT ERLIN2 ASPSCR1 RNPEP TMED9 SRRT LUC7L OS9 NT5C2 ORC2 PDIA4 DNAJC6 HNRNPH1 GNPDA2 AMACR SRM KIF5C GSTP1 SLC12A5 ACAA2 ARFGAP1 MCRIP1 SLC6A9 NUB1 PSMA6 RPS4X PEBP1 SRP68 RTRAF YY1 ACADM C19orf25 U2SURP HAGH PAFAH1B1 KIF2A XPNPEP1 SYNM G3BP2 MSRA SYNJ1 AP1G1 SLC25A11 TOM1L2 ATP5F1B SNRPN RAB8A HIBADH DDX23 CREB1 DNAJA3 NDUFA2 CS NRF1 GSPT1 MYO1B GMPS CYC1 MMUT CHD4 PLXNB2 GCAT PSIP1 CYB5B PRPF31 FKBP5 CPSF3 FUBP3 PPME1 GABPA SEC23IP TARS2 PIGK LAP3 EML4 GNG3 PTRH2 PPP5C SAMM50 NMT1 NUDT4 ALDH6A1 EPB41 NDRG4 GAPVD1 ZC3H14 STX1B DLST SRP9 GRIPAP1 BPNT1 PTGR3 C19orf12 RPRD2 CD81 STOML2 BCKDHB EIF3H COX6B1 EIF4G2 CADM3 PCK2 TMED10 YWHAH GNB2 ARFGEF1 CNRIP1 HINT1 VPS26C EPS15L1 FARSA UBXN6 SEC11C GET3 RAB2B C17orf75 ARPC1A DDB1 RPL36 COPB2 PEX14 POLR2G CFL1 PDK1 VTA1 VAT1L ALKBH5 CYFIP2 ELMOD2 ETF1 MPP4 VSNL1 PPTC7 RGS6 CPSF6 ALDH1L1 PGAM1 ADRM1 UQCRB CHAMP1 ATP2B2 DERA ZNF830 ATOX1 IDH3A LARS1 TPPP3 MPDU1 NUP210 AMPD2 ILKAP NAXE COPA ENY2 MOB4 TRA2A DYNC1I2 API5 CISD1 GNAT2 ABCB7 ALYREF TMCO1 PNPT1 PLSCR4 CARNMT1 TIMM8A ATP6V1G2 ACBD7 CMAS MESD HMGN1 NIPSNAP3A PITPNM3 NCOA5 NDUFS7 ARPC5L GPSM1 UCHL3 COASY MAP2K2 BPHL MTHFR RUVBL1 ADGRL3 SPTBN1 VCL GART DIP2C ARID1A PSPC1 PSMD3 LDHA FBXO2 LASP1 PRMT1 BPNT2 WTAP GATD1 CTNNBL1 PDAP1 KRT1 SLC25A13 DLD BTBD8 PDLIM3 RBM12 GDI1 ATP6V1G1 TPI1 PNN DR1 IFT22 NECAP1 ENOPH1 PABPC3 MAP2K6 UQCRC1 UQCRQ GYS1 SLC38A3 CLYBL ABHD11 WASF3 GNAO1 CALB2 CLIC4 DST PRP4K VPS26A RETREG2 MMS19 BBS4 MTPN TXNL1 COPZ1 GUCA1A GSKIP LRBA PDHB CCDC126 RSU1 EHD1 UBA6 RBBP7 FLNA VIRMA SDR39U1 RLBP1 CMPK1 CUL5 ILF2 AMPH PIP5K1A AGFG1 DYNC1H1 RCC1 ATG4B SEC24C CA14 NDUFAB1 BCS1L HSPA4L AP3S1 IMMT DPYSL2 VSX2 PAFAH1B2 CHCHD10 SLC25A4 MSMO1 POLR2E VPS35L TRA2B PRXL2A SAMD11 LRPAP1 PCYT1A PPIE TSN PPP1R7 TXNRD1 CAMK1D PSMB2 CD2BP2 OGT TPRKB DCAF7 DIRAS2 SCRN1 CBX1 HDHD3 HYPK
Column: mmc3.xls-Raw_FoldChange_from_omics_gene-Unnamed_2
Caption: FDR non-redundant protein IDs that identified in the combined ion library. All shared proteins (**Table S2**)  Supplementary material

Paper: PMC6249517
